Paper: PMC11855102
Source: Rummagene, which extracts columns of genes from supplementary tables. Genes are given as human symbols even where the study used another organism, and not in the table's order.

Column: genes-16-00197.nxml-Table_4-Genes
Genes (11): CD3E CCL5 MT-ND5 CCR3 CLEC1A HSD17B1 C1QTNF12 GATA1 FOS TMPRSS6 PRF1
